Source: Rummagene, which extracts columns of genes from supplementary tables. Genes are given as human symbols even where the study used another organism, and not in the table's order.

Genes (5): ATF6, EIF2AK3, MMP9, PCNA, UGGT1
Column: 41598_2025_Article_12619.nxml-Table_1-Gene

Paper: PMC12289963
